Source: Rummagene, which extracts columns of genes from supplementary tables. Genes are given as human symbols even where the study used another organism, and not in the table's order.

Genes (163): BDKRB1, SPHK1, TLL1, EDARADD, ITGBL1, EMB, KCNA1, NNMT, CILP, CALB2, RGS16, AMPH, CCDC80, CTHRC1, FBLN2, SLC43A2, MMP11, SDC1, ALDH1B1, DERL3, TMTC2, PDPN, NTM, HHIP, TMEM119, ITGA5, SLC12A8, CXCL12, RCAN1, IL33R, RSPO3, EVI2A, BCHE, STK17B, COL6A5, MMD, FAP, ADAMTS2, CXCL14, GREM1, MMP13, ENPP2, ALDH1A3, ADAMTSL1, CSMD2, COL24A1, PTGER3, SEMA3D, SMIM3, HOXA5, BMP2, EPYC, NCAM2, TIMP3, COL11A1, CYP1B1, RUNX2, PRRX1, RGCC, MSC, IL18R1, COL6A6, SCN8A, COL10A1, P4HA2, CXCL13, LOX, CADM3, ACSL1, VDR, SFRP2, GAS1, HLX, POSTN, MICAL2, JCHAIN, COL3A1, MEGF10, TNFAIP6, LUM, ECM1, STEAP1, INHBA, HAS2, ILDR2, CCDC71L, PTGS2, SULF1, NAV1, STXBP5, MXRA5, COLEC12, SLC2A5, SNX10, C1QTNF3, LRRN4, BMP1, MAFB, TWIST1, KIF26B, DIO2, SPOCD1, ALPK2, FBLN1, ADAMTS12, GPR68, CCL11, SPOCK1, IGFL2, FN1, NKX3-2, ADAM12, RFX8, ADD2, SBSN, ADAMTS14, PDE4D, EPSTI1, TPBG, DRC11, MFAP2, CST7, COPZ2, XIRP1, PVALB, BHLHE22, DAB1, GDF6, THBS2, SERPINE1, MFAP5, DOCK11, PAPLN, SERPINB2, TNFAIP8, IL7R, MMP14, MMP1, COL5A2, OSBPL6, ISM1, RAB27B, RARB, SHOX2, TMEM158, FAM20A, MMP2, NUAK1, COMP, LRRC15, C1QTNF6, PLAU, TIAM2, ELAPOR2, BEND6, CTSK, ADAM19, TNFSF13B, TDO2, ENTPD7, ZNF281, DEPDC7, GJB2
Column: JEM_20191094_TableS5.xlsx-FH_and_FL_Gene_Signature-Table_S5_Gene_signature_used_to_interrogate_TCGA_data
Caption: a list of 165 FAP-high–specific genes and 78 FAP-low–specific genes (Fig. S4 A and **Table S5**)  contains the gene signature used to interrogate TCGA data  Click here for additional data file

Genes (78): FGFR4, GREB1, EGFLAM, COL14A1, ABLIM1, HSDL2, CNR1, VSTM4, LAMA2, NSG1, DHRS2, FRRS1L, CPED1, C6, RGN, MYH11, CSPG4, EDN3, PARM1, PRRT1, ENG, EFCC1, ARHGAP15, FAM13C, VIPR2, MERTK, ATRNL1, ANK2, P3H2, CD34, RPP25, MATN2, HTR1E, PGM5, PROK1, PROX1, FHL5, NDRG2, CACHD1, THBS4, PLCL1, ASTN1, ATP1B2, COLEC11, ZNF483, CCDC69, AKR1C1, FAM162B, VIT, C7, MAOB, CACNA1H, ARHGAP6, CYGB, RFTN2, GPM6A, DNAJC27, GATA4, ARNT2, TCF21, ESR2, SLC16A14, TGFBR3, GPRASP1, ARHGEF6, ELK1, LEPR, GATM, PPP1R14A, THSD7B, GPRASP2, PRKAR2B, RGS5, PAQR8, CCDC3, PEG3, SYNPO2, ITPR1
Column: JEM_20191094_TableS5.xlsx-FH_and_FL_Gene_Signature-Unnamed_5
Caption: a list of 165 FAP-high–specific genes and 78 FAP-low–specific genes (Fig. S4 A and **Table S5**)  contains the gene signature used to interrogate TCGA data  Click here for additional data file

Genes (767): FRRS1L, SPATS2L, TMEM245, NOX4, MFAP5, CBFB, HSD3B7, GALNT16, SDC1, NKX3-2, LGR4, INPP5F, P4HA1, RFX8, HOXB2, FAP, ARHGAP15, F13A1, MFAP2, ANOS1, PRRT1, WTAP, ADAP2, PTCH1, ETS2, POLDIP3, RHOBTB2, GREM1, IGF2, ATP8A1, XIRP1, IL2RB, PCDH11X, ULBP2, STARD9, TREM1, IL10, PLOD2, PKM, RPS6KA2, DACH1, SLC4A8, NOSTRIN, SMURF1, EML5, BCAR3, IL33R, AKR1C1, ASPHD1, FBLN2, HSD11B2, AK4, NXN, AKAP12, CA12, ARRDC3, COLEC11, NETO1, LRRN4, MMP13, RSAD2, HSDL2, LAMC2, WASF3, PCDHGA12, GATA3, MATN2, RALGAPA1, COL11A1, CXCL12, GNPTAB, ANKRD6, MXRA5, LOX, P4HA2, EIF5A2, CST7, TANC2, ECEL1, MT2A, ESR2, HADH, CCL11, EHF, PRKAA2, PIK3IP1, MMD, VEPH1, ADAM19, PLA2G15, P3H2, DUSP1, ADAMTSL5, TNFSF13B, PRKACA, KIF1A, FAM20C, SFRP4, TPBG, SFRP2, APOL1, NINJ2, CADM3, SREBF2, PLK2, C2, AMPH, MEGF10, KCNJ12, SLC2A1, CTH, ADGRF4, DNASE1L1, PITPNM3, CHRNA3, ECE1, GPM6A, HIVEP3, DERL3, STEAP1, NNMT, ZBTB44, DUSP2, LRRC15, FYCO1, FXYD5, GOLT1B, UHRF1, LAP3, CAVIN2, PSMB9, CALB2, TRPC4, SSC5D, UBD, POSTN, BACE2, IL17RB, ST6GALNAC2, LEPR, PRKAR2B, CBX6, CSMD2, CA9, TWIST1, PLAU, PRSS27, MCAM, CERCAM, TFRC, JADE3, TNFAIP3, SLC7A2, ZNF267, HOXB3, ADAM33, PRXL2A, CADM4, HJURP, HOXA3, KCNQ5, EDARADD, IL18R1, RUNX1, SCN8A, CHRM3, MTURN, TUBA1C, RFTN2, PPP1R9A, IP6K3, UBE2QL1, FAM43B, UGCG, CCBE1, MXRA8, GAS1, PHKA1, GRM8, MPPED2, LDB2, ATRNL1, NRP1, ELK1, COLEC12, ENTPD7, VDR, CHODL, RGS3, ADAMTS2, GALNT1, WDR41, GCNT1, GJA4, NR3C2, VIT, ADAMTS1, OSBPL6, TSPAN33, SEMA3A, RGN, COLGALT1, SSTR3, DNMBP, SH3PXD2B, FGF5, LGI2, CCDC71L, TPST2, CYP1B1, IGSF10, SNAI1, LOXL1, WNT2B, TNS3, ADCY5, CORIN, SNAI2, SLC16A3, SERPINF1, BHLHE22, HILPDA, BDKRB1, ABLIM1, IGFL2, CCN1, RNF144A, PROK1, NTMT2, KCTD11, ARID2, ATXN7L1, KIAA1958, EMB, SH3BGRL3, VCAM1, PPARG, GPN3, ANPEP, THBD, DNM1, GMPR, EFHD1, TMEM170B, S100A11, TMEM119, GATA4, CD68, LMO7, ZDHHC9, COL24A1, SMAD3, IGSF3, KCNA1, SHOX2, TNC, OSTC, CXCL13, PARM1, CLIC4, ADD2, LIF, EPCIP, RGS5, UBE2L6, IPO8, TSPAN11, FN1, FHL5, WBP1L, DPF3, ST6GALNAC5, BMP4, SLC20A1, GOLM1, PLIN2, ACP5, IFI27, PTPRN, IMPA2, PHPT1, TMEM158, SBSN, KIF26B, STK17B, HDIP1, IER2, OR51E1, PLD5, BANK1, CD99, KIAA1217, PGM5, NR2C2, ZHX2, LAMA2, MEF2C, DMD, LONRF2, PDE10A, MYO7A, ZNF728, FKBP11, RPP25, BMP2, CNNM2, ECM1, BDKRB2, ATP10B, PCDH18, DRC11, DNAJC1, MCUB, GPRIN1, HOXB6, COX4I2, TRAF1, PPP2CB, CPM, CACNA1H, PDE4D, ENG, BMP1, RGCC, ELK3, KCNK5, EPS8, CNR1, CTSK, TSPAN18, RUNX2, CYTH1, BCHE, IL11, TC2N, TUBA1A, SLC38A5, ZNF483, SOD2, IL7R, PRRT2, PITX2, FAM13A, SPOCK1, RAMP1, ZNF850, TYMP, GLIS1, CTHRC1, ESR1, TMTC2, TNN, SERPINE1, ANXA2, RIMS4, NBEA, KLHL13, DHRS2, SLC16A14, ALDH1B1, CHRNA1, ZNF589, SALL4, COMP, MAOB, KIAA1671, TNFAIP8, CD34, VWA1, SLC43A2, GABRG1, CCDC3, RIPK3, ARHGEF6, LAMC3, CXCL2, PHTF2, DNAJC27, IL1B, MMP11, PAG1, MYCBP2, ENTPD3, DAAM1, FZD1, DIO2, DDIT4L, PDCD1LG2, DUOXA1, MUC16, ENO2, PCSK2, MAP4K4, ANK2, PLAAT3, GLI3, ZSCAN16, MELTF, SPOCD1, PTTG1IP, APBA2, CHST11, ARSI, EPYC, MSC, LIMA1, C12orf75, RYR2, EYA2, RGS16, BEND6, COL6A5, TENM3, WFDC1, ST6GAL2, SYT7, ARHGAP28, RARB, TADA3, ADAT3, WARS1, P4HB, CXCL10, TRIM59, FAM13C, TSPAN13, EVI2B, FBXO32, MARVELD3, PCNX1, PML, MAP3K8, RAPGEF3, IQSEC1, CYGB, DOCK11, NCAM2, TLL1, IKBKE, RIPK2, CXCL8, LMCD1, PTPN4, DOCK6, F8, RCAN1, PAPLN, LTBP4, PPFIA4, RAB31, PCDH7, SOX11, HOXB4, SPAG17, ARHGAP6, B3GNT7, DPP10, GBP5, SYPL2, HHIP, NUAK1, CD82, CAPG, TDO2, DAB1, HPS5, FZD4, MMP14, RANBP3L, ADAM12, ARHGAP10, DHRS3, ITPR1, GJB2, HSPA1A, ISLR2, GPRASP1, NHERF2, GJA1, MMP1, SPAG1, MLLT6, RBMS3, TBC1D2, CTSB, DEPDC7, PREX2, C3orf80, VSTM4, ITGBL1, SERPINB2, SYNE2, EZH1, GPR68, PRMT9, COL3A1, ADAMDEC1, PLPP4, KLHL36, ZBTB46, PEG3, SORL1, TBC1D4, DKK1, ADTRP, GPNMB, PODNL1, HLA-A, KLF6, THBS2, CYP7B1, SCUBE1, GSTM1, ILDR2, MTHFD2L, NTM, SYNPO2, CSPG4, IGF1, PANX1, LYST, ELAPOR2, PABPC5, C11orf24, TSKU, COL10A1, RAB27B, COL14A1, ALPK2, PLEKHN1, CCDC80, LGI4, EGFLAM, GBP3, JCHAIN, TWIST2, LGALS1, ATP1A2, LDLRAD3, CPED1, SLF2, MDN1, FAM162B, HAS2, CASQ2, ACVR2A, INHBA, HTR1E, C1QTNF3, PRICKLE4, SLC12A2, FHL1, PVALB, KCNT1, ABO, IGF2BP2, TMTC1, NDRG2, IL1RAP, EPSTI1, EHD4, OSBPL1A, THSD7B, CAB39L, CCL21, ROR2, MARCKS, WIPF1, ZNF281, PRPSAP1, DPT, DPP6, MAN2A1, PYGL, JMY, MT1E, KAZN, HERC1, ESAM, COL11A2, SLC12A8, CHST3, ALDH1L2, CCN2, C6, SLC40A1, RESF1, PEG10, FBLN1, GNAI1, SEMA3D, PLCL1, EVA1A, KIAA1549L, ADAMTS14, PHACTR1, MTCL1, NPAS2, ASTN1, GREB1, SLC38A1, HOXA5, SLIT2, RHBDF2, SLC24A2, PCDHGA10, ZBTB20, RSPO3, TMEM169, SPHK1, SMIM3, SYNPO, LAD1, PTX3, S100A1, CXCL14, DAB2IP, FGF12, TNFSF10, TFAP2C, PTPRU, ISM1, NAV1, CHPF, IL16, TNXB, RUBCNL, ACSL1, C1QTNF6, TESC, DPP9, GPRASP2, FTH1, LPL, EFCC1, MYO1D, ITSN2, ADAMTSL1, RARRES2, ADGRL4, PAQR8, PGCKA1, CDCP1, PIGZ, PRRX1, LINGO1, EPB41L4B, SNX10, MAFB, STOX2, CXCL9, ATP1B2, SHISAL1, ALDH1A3, SSX2IP, C7, EXOC6, RRAD, TBC1D2B, PPP1R14B, TBL1X, ADAMTS12, CSGALNACT1, BCL10, CILP, MYH11, ICAM5, CCDC69, CHRD, PPP1R12B, CNTN3, OLFML3, HLX, COL6A6, HLA-B, INSYN2B, SLC2A5, ENPP2, GATM, ZNF10, IFI30, TM4SF18, PTGS2, STRA6, IL18BP, TCF21, TXN, SIRPA, ITGA5, RPRM, NSG1, MECP2, SLC7A11, SULF1, EGLN3, MAP2, EVI2A, CHI3L1, CACHD1, CDK14, FMNL3, IRX5, ARNT2, TIMP3, GLRX2, MERTK, PDPN, KERA, CAMK1, SPRR2F, ITIH3, GDF6, MPP3, SMAD1, VIPR2, TNFAIP6, PPP1R14A, PROX1, GBP1, DUSP10, CTSV, LUM, USP24, COL2A1, MAN1A1, STXBP5, THBS4, CSRNP3, SERINC2, COL5A2, FGFR4, ITGA9, COPZ2, TNFRSF9, ABL2, FAM20A, DOCK10, NDUFA12, PDE4DIP, DKK3, TRPA1, LACC1, PHKB, VEGFA, IL20RA, ABCB1, SPINT1, TIAM2, TGFBR3, PTGER3, FGD4, F5, CD109, NTN4, COL8A2, EHD1, MMP2, EDN3, AGFG2, MICAL2, PTGES, TUBB3, HIGD1B, ARHGEF16, S100A6, APELA, GSR
Column: JEM_20191094_TableS4.xlsx-S4A_FH_vs_FL_genes_RNAseq-Table_S4_A_Differentially_expressed_genes_between_FACS-purified_FH_and_FL_CAFs
Caption: between FAP-high and FAP-low CAFs at a false discovery rate (FDR) value of ≤0.05 (**Table S4**)  lists differentially expressed genes between FACS-purified FH and FL CAFs  Click here for additional data file

Genes (374): HOXB7, NRXN2, OLFM1, TCEAL3, LOXL4, RCAN1, COLEC12, PDPN, MYB, CXCL2, COLEC11, PEAR1, PRUNE2, MUC1, TUBB2A, SOD2, ACKR3, ISM1, PTGDS, AKAP12, OGN, TDO2, STEAP4, NUAK1, ARHGAP25, FBXO21, MYH11, ING2, FLNC, TAFA2, PRRX1, PIEZO2, C7, TPBG, GSTA1, ST3GAL4, DHRS2, OLFML2B, PAQR7, NEFH, RSPO3, ZSWIM4, NABP1, TCF21, SLC48A1, ARX, SEMA3A, GATM, ANXA2, TFAP2C, CALB2, P3H2, ADD2, IL15, MT1G, PLPP3, ENPP6, DSC2, FXYD5, IL13RA2, TYRO3, RPL22, IGFBP5, SEMA3D, RAPGEF3, KRT8, GPM6B, CXCL1, GREB1, PVALB, IFI27, COQ8A, SPHK1, EPYC, SERPINE1, ALDH1B1, STAR, MEOX1, S100A10, SLC7A2, DIO2, SULF1, NTM, CD34, TGFBI, CD248, CCDC80, NDNF, PTGER3, SYNGR1, GCNT1, SERPINE2, CTHRC1, CPE, NTN4, PELI2, TCEAL4, CHPF, FAP, STK17B, NKD2, ZNF436, ABLIM1, PLAU, UBTF, EPSTI1, C1QTNF6, FOXQ1, LYRM9, CXCL6, KIF5C, ECM1, ARHGEF6, CLIC6, RBP1, TSPAN6, RASL11B, STEAP1, DSC3, SERPINA3, DIPK1C, BEX2, SERPINB2, COMP, AGFG2, CRACR2A, ISL1, SLC16A3, MT1E, PEG3, AGRN, HS3ST1, COL11A1, GPNMB, MEGF10, RGS16, ATP8B4, ABCB9, WNT5A, CA12, GREM1, LXN, IFIT1, THY1, ISG15, VLDLR, CREB5, TGFBR3, WFS1, GPAT3, FBLN5, LUM, SIRPA, HOXB8, CADM3, VCAM1, SLIT2, PI15, AP1S2, ACSM3, HLF, CENPW, NR2F2, CHL1, SCN7A, NCAM1, HOXA5, PROCR, NNMT, CHST7, MMP13, HSD11B1, PEG10, UBXN8, COL8A1, ITGA9, PRG4, DIRAS3, NDRG2, KLHDC8B, PLCXD3, MCC, IFI6, EYA2, MMD, SBSPON, ECHDC2, COL3A1, ITGB5, S100A4, ADARB1, SYTL2, GSTM3, ENTPD7, ITGB2, COL5A2, TEF, TMEM119, PGM5, PROK1, ZNF275, FN1, PWWP3B, GJB2, MATN2, FOXL2, HS6ST2, CNTNAP2, GRP, ABHD17C, POSTN, CXCL14, GABRE, SLC16A9, MMP11, C3, PTGS2, C1QTNF5, CTNNAL1, BMP6, PERP, IGF2BP2, OAS1, TENT5C, EVI2A, TMEM158, TSPAN33, LAMA2, DSG2, TNC, GSTM5, PLCL2, LOX, HSDL2, MAN1A1, GPRASP2, TAP1, ADGRF5, FRMD6, GAS1, GPX3, TSPAN8, TMTC2, TMOD1, PTGS1, ALPK2, RNASE1, SCD5, SAA1, HSPB6, HOXB4, SPINT2, RALGDS, TNFRSF19, PNMA1, ANXA1, KLF6, IL1RAP, CXCL8, RPL37, KIF26B, P2RY1, KLHDC8A, METRNL, SH3GLB1, SERPINA5, TNFSF10, CDCP1, DRC9, MAFB, ADAM19, SLC16A14, TMEM26, TYMP, CDC42EP4, RESF1, RGCC, ALKAL2, RFTN2, MKX, MGARP, FAM131A, TRAF3IP2, COL5A1, INHBA, EMP1, WIPF3, RSAD2, LRRC15, S100A6, FHL2, CHN1, UGP2, MRPL20, MFAP5, IL6, ODF2L, SDC1, CCDC69, CXCL12, PRSS35, CDH2, CDO1, PDK4, COL5A3, CDH6, APCDD1, STEAP1B, SAMD9, SPATS2L, SYTL4, PLOD2, EGFL6, CSRP2, CSMD2, RUNX1, HSPB8, PLPPR4, PTX3, RARRES1, MEX3B, CTSK, DLK1, CPXM2, SULT1A1, MXRA5, ZBTB42, HP, SFRP1, PPP1R14A, NAMPT, OAS2, SMYD3, MOXD1, LTBP4, VCAN, NSG1, CKMT2, ALDH1A3, FBLN2, CEMIP2, HOXB5, COL6A6, C4BPB, IFIT3, MMP1, SFRP2, CRABP2, PKIA, CFB, RFLNA, PODXL, ITM2A, ELK1, CCDC71L, LAMP5, GSTM4, PPP2CB, RASD1, CPED1, ACVRL1, SOX11, CCN5, FABP3, SLC12A8, CXCL10, TNFAIP6, HLA-B, THBS4, FBLN1, PRKAR1A, HAS2, NFKBIZ, MT1F
Column: JEM_20191094_TableS3.xlsx-S3A_FH_vs_FL_genes_microarray-Unnamed_1
Caption: that included low expression of the classical CAF marker FAP (Fig. 2 A and **Table S3**)  lists differentially expressed genes between FH and FL clusters of isolated CD49e+ CAFs  Click here for additional data file

Genes (371): PTGDS, LAPTM5, NOX4, GPRASP1, ARX, RGS1, DOCK11, PDLIM3, P4HA2, ING2, LOX, P3H2, PEG3, NEFH, NR2F2, EMP1, VDR, NSG1, C1QTNF5, EGFL6, HOXB3, BICD1, RGCC, TPM4, TCF21, ATP10A, ITM2A, TNFRSF12A, KIF26B, CSRNP3, P2RY1, SUGCT, MGARP, MSR1, TSPAN5, C1QB, COL3A1, CHI3L1, HLA-DRB3, NDP, BAMBI, NTM, CORIN, BGN, CCL5, CD163, HLA-DQA2, CHN1, IFI6, TNFAIP6, HSDL2, ITGBL1, SCD5, PRRT1, ANKRD29, GATA4, ALKAL2, GATM, ITGB6, MMP2, DHRS2, ACTG2, ALPK2, NT5E, FRMD6, ACKR3, TMEM100, SLAMF8, CXCL12, RESF1, LOXL1, ISG15, HTATIP2, SFRP4, KIF5C, PLPPR4, PLCXD3, SMAD9, SLC2A3, PLPP4, TOX3, CD109, AMY2B, PKDCC, CD24, POSTN, CRISPLD2, MATCAP2, PRSS35, TYROBP, SERPINF1, SFRP2, MCC, PLAUR, GJB2, CCDC181, IL7R, DDIT4L, ZNF711, RCAN1, LUM, RRM2, GBP1, PGM5, GNG4, CILP2, C5orf46, CCN1, TNFSF10, PLD1, CXCL10, NLRC5, FRMD3, FCGR2C, SLC16A3, ITGA11, C7, SLC7A7, S100A4, TMEM158, EFEMP1, SFN, ASPN, COLEC12, TRABD2A, SDC1, C1QTNF3, TNFAIP8, ISM1, ALDH1A3, GPNMB, TCEAL2, SERPINA5, NXN, CXCR4, THBS2, SPP1, FOSL2, STEAP1, RPS15A, SGMS2, HAS2, SERPINE1, ZMAT1, MEGF10, FZD3, FNDC1, FN1, NPNT, IL10RA, ITPR1, TNFSF4, LRRC49, IGF2, COL14A1, COMP, RBP1, TRIM59, NEBL, TMEM97, HS6ST2, BEX2, LRRC3B, PRRX1, CMPK2, SYTL2, FRRS1L, MMP11, GPM6A, SLC20A1, FAM13C, C12orf75, PTPN5, ADAMTS2, TSPAN6, PLOD2, STK17B, ABCA8, RARRES2, FOXL2, NINJ2, VAMP8, ARHGAP6, VSTM4, PNMA2, F8, SVEP1, ARL4C, FAP, ABLIM1, PEG10, ADAM12, HLA-B, LXN, VLDLR, TGFBI, CPED1, CCL11, SPOCK1, NNMT, PWWP3B, LRRC15, UBXN8, CD14, PITPNM3, METRNL, ALOX5, LOXL2, THBS1, NABP1, STAT1, GREB1, CACHD1, TGFBR3, FBXO32, C3orf80, ANK2, MICAL2, ID4, SPHK1, GDAP1, HLA-DPA1, PDK4, ITGA9, COL8A2, VIT, KLHDC8A, ST6GALNAC5, MXRA5, PCDH7, COL5A1, ENPP6, ANOS1, SOBP, RSAD2, HLF, DLK1, EVI2A, ITGB2, CAPG, COL10A1, MMP9, SLC2A5, RGS16, ATRNL1, RPL37, IFIT1, HLA-DRB1, ECM1, TSPAN7, CDCP1, BHLHE22, CTNNAL1, VSIG4, HSD17B6, AKAP12, PTCH1, PGR, PHEX, MATN2, OLFML2B, PLAU, DUSP2, SLC44A1, ATF3, MFAP2, COXFA4L3, INHBA, ILDR2, SMIM3, COL8A1, SIGLEC11, IFI30, SYTL4, COL1A1, MFAP5, C1QA, BAIAP2L1, GAS1, CHODL, EPSTI1, CNTNAP2, ACSL1, CRIPTO3, TDO2, SLC12A8, MAOB, FZD1, SCN7A, COPZ2, UNC5B, ALDH1L2, C3, CEMIP, GREM1, CTHRC1, THY1, CFB, EMB, EPYC, TMEM150C, SYNE2, COL11A1, PTPRC, PSMB9, MOXD1, TNFSF13B, DENND5B, TIMP3, RUNX2, BEX1, SIMC1, CTSB, GPAT3, NDNF, PALLD, PRKAR2B, PTGER4, NUAK1, DCBLD1, IGFBP3, SNX10, VCAN, SLC16A14, COL6A6, FAM169A, KIAA1217, RARRES1, ENPP1, HOPX, FAM20A, CDO1, PNOC, CCDC80, SYNPO2, SLC7A2, MX2, PHLDA2, SULF1, LYZ, STAR, MAFB, TSPAN8, RAB31, FGF7, THSD7B, CHL1, SLC35D3, CTSK, IFI27, SLC16A9, WIPF3, GKAP1, SMCO4, GFPT2, ZNF431, SERPINE2, TAGLN, LAMA2, COL5A2, GPRASP2, FBLN1, CYP1B1, HS3ST1, COLEC11, ROBO2, EDN3, CXCL14, WNT2, ADAMTS12, OGN
Column: JEM_20191094_TableS3.xlsx-S3B_FL_vs_normal_Leung_et_al-Unnamed_1

Paper: PMC7398174
